Paper: PMC3265162
Gene lists read by software from the paper's tables and supplementary files (Rummagene). Names were converted to human gene symbols, whatever the organism studied; row order is not kept.

Column: v1.xml-Table_1-HUGO_Symbol
Genes (17): BMPR2 CSNK1A1 LIMK2 MAP3K10 MET NEK2 NME2 PAK4 PAK5 PDGFRA PIM2 PINK1 PIP4K2B PTK2B STK32B STK39 TESK2
